Paper: PMC4086116
Source: Rummagene, which extracts columns of genes from supplementary tables. Genes are given as human symbols even where the study used another organism, and not in the table's order.

Column: supp_gku409_nar-00593-web-b-2014-File011.xlsx-training_profiles-MP_abnormal_nervous_system_physiology
Caption: Supplementary Data
Genes (1579): AANAT, AARS1, ABCA4, ABCB1, ABCC4, ABCD1, ABCD2, ABL2, ABR, ACHE, ACP2, ACTL6B, ADAM10, ADAM22, ADAMTS4, ADARB1, ADCY1, ADCY8, ADCYAP1, ADCYAP1R1, ADD2, ADGRA2, ADGRG1, ADGRG6, ADGRL1, ADGRL3, ADGRV1, ADH7, ADORA1, ADORA2A, ADRA1B, ADRA1D, ADRA2A, ADRA2C, AFDN, AFF1, AFF2, AFG3L2, AFM, AGA, AGRN, AGRP, AGT, AGTPBP1, AGTR2, AHI1, AIFM1, AIPL1, AIRE, AKAP10, AKAP5, AKT1, AKT3, ALDH3A2, ALDH5A1, ALKBH1, ALPL, ALS2, AMPH, ANK1, ANK3, ANKRD17, ANXA7, AP3B1, AP3B2, AP3D1, AP3M2, APAF1, APBA1, APBA2, APC2, APOA4, APOD, APOE, APP, AQP4, AR, ARC, ARCN1, ARF4, ARFGEF2, ARHGAP1, ARHGEF6, ARHGEF9, ARL6, ARNT2, ARPC3, ARPP21, ARSA, ARSB, ARX, ASCL1, ASIC1, ASIC3, ASPA, ASS1, ASTN1, ATAD1, ATCAY, ATF1, ATF7, ATG7, ATM, ATN1, ATOH1, ATOX1, ATP1A2, ATP1A3, ATP1B2, ATP2B2, ATP7A, ATP7B, ATP8A2, ATP8B1, ATR, ATRN, ATRX, ATXN1, ATXN1L, ATXN7, AVIL, AVP, AVPR1A, AVPR1B, AXL, B2M, B3GAT1, B3GNT2, B4GALNT1, BACE1, BACE2, BAG6, BAIAP2, BAK1, BARHL1, BASP1, BAX, BBS1, BCAN, BCKDK, BCL2, BCL2L1, BDNF, BHLHE22, BHLHE40, BID, BIRC6, BLOC1S6, BRAF, BSN, BSND, BTBD9, C1GALT1, C1GALT1C1, C1QA, C1QTNF5, C3, C3AR1, CACNA1A, CACNA1B, CACNA1C, CACNA1D, CACNA1E, CACNA1G, CACNA1H, CACNA2D1, CACNA2D2, CACNA2D3, CACNB3, CACNB4, CACNG2, CACNG3, CACNG4, CACNG8, CADM3, CADM4, CADPS, CADPS2, CALB1, CALB2, CALCA, CALHM1, CALY, CAMK2A, CAMK4, CAMKK2, CANX, CAPRIN1, CASK, CASP12, CASP2, CASP3, CASP4, CASP6, CASP9, CAST, CAV1, CBFB, CBLN1, CC2D1A, CCDC66, CCDC88A, CCK, CCKAR, CCKBR, CCL13, CCL3L1, CCL3L3, CCM2, CCNE1, CCR10, CCR2, CCR5, CCR7, CD19, CD1D, CD200, CD247, CD28, CD300LF, CD36, CD3E, CD4, CD40, CD40LG, CD44, CD47, CD79A, CD81, CD86, CD8A, CDC42, CDH23, CDH8, CDK5R1, CDK5RAP2, CDKL5, CDKN1A, CDKN1B, CDKN2A, CDKN2C, CDKN2D, CDON, CDS2, CELF4, CELF6, CELSR1, CELSR3, CEND1, CEP41, CERS1, CFL1, CHAT, CHD7, CHM, CHN1, CHP1, CHRD, CHRM1, CHRM2, CHRM3, CHRM4, CHRM5, CHRNA1, CHRNA10, CHRNA2, CHRNA3, CHRNA4, CHRNA5, CHRNA7, CHRNA9, CHRNB1, CHRNB2, CHRNB4, CHRNE, CHRNG, CHST10, CHST14, CHST3, CISD2, CIT, CKB, CLCF1, CLCN1, CLCN2, CLCN3, CLCN7, CLDN11, CLDN14, CLDN5, CLDN9, CLEC1B, CLIC5, CLIP2, CLN3, CLN6, CLN8, CLOCK, CLRN1, CLSTN3, CNGA2, CNGB1, CNGB3, CNIH2, CNP, CNR1, CNTF, CNTN2, CNTN5, CNTNAP1, CNTNAP2, COL13A1, COL18A1, COL1A1, COL2A1, COL4A1, COL4A2, COMMD3-BMI1, COMT, COQ9, COX10, CP, CPE, CPEB1, CPLX1, CPLX2, CREB1, CREBBP, CREM, CRHR1, CRMP1, CROCC, CRX, CRY1, CSF1, CSNK2B, CSPG5, CST3, CSTB, CTF1, CTNNA2, CTNNB1, CTNND2, CTSB, CTSC, CTSD, CUL4B, CUX2, CX3CL1, CX3CR1, CXCL10, CXCR2, CXCR4, CYBB, CYFIP2, CYP19A1, DAB1, DACT1, DAG1, DAGLA, DAGLB, DAO, DAPK1, DBH, DBNL, DBX1, DCLK2, DCTN1, DCX, DDB1, DDC, DDIT3, DDO, DFFA, DGCR8, DGKB, DGKD, DGKE, DHCR7, DHRS3, DISC1, DLG2, DLG3, DLG4, DLGAP3, DLX1, DLX2, DMRTA2, DMTF1, DNAAF2, DNAJC3, DNAJC5, DNAJC6, DNER, DNM1, DOC2A, DOC2B, DOCK3, DPP6, DPYSL4, DPYSL5, DRD1, DRD2, DRD3, DRD4, DRD5, DSCAM, DSCAML1, DUSP1, DVL1, DYNC1H1, DYNC1LI1, E2F5, EBF2, EDARADD, EDN1, EDNRB, EEF1A2, EFHC1, EFNA3, EFNA5, EFNB2, EFNB3, EGLN3, EGR1, EGR2, EGR3, EHMT1, EIF2AK3, EIF2AK4, EIF2B5, EIF4EBP2, ELAVL3, ELAVL4, ELMOD1, ELOVL4, EMX1, EMX2, EN1, EN2, ENO2, ENTPD1, EPAS1, EPB41L3, EPG5, EPHA4, EPM2A, EPS8, ERBB2, ERBB3, ERBB4, ERBIN, ERC2, ERCC2, ERCC8, ERG, ESPN, ESR1, ESR2, ETV1, F11, F12, F2, F2R, F2RL1, F3, FA2H, FAAH, FABP7, FAF1, FAIM2, FAM20C, FAS, FASLG, FASN, FBLN1, FBXL20, FBXO11, FBXO2, FBXO45, FBXW7, FCGR2B, FDFT1, FERD3L, FERMT3, FEZ1, FEZF1, FFAR1, FFAR3, FFAR4, FGA, FGD4, FGF13, FGF14, FGF2, FGF21, FGF22, FGF7, FGF8, FGFR1, FGFR2, FIG4, FKRP, FKTN, FLI1, FLRT2, FLT1, FMR1, FN1, FOSB, FOXC1, FOXC2, FOXG1, FOXO6, FOXP2, FSHR, FSTL1, FTH1, FXN, FXR2, FYN, FZD2, FZD3, FZD4, FZD9, FZR1, G3BP1, G6PC1, GABBR1, GABBR2, GABRA1, GABRA2, GABRA3, GABRA4, GABRA5, GABRB2, GABRB3, GABRD, GABRG2, GABRQ, GABRR1, GAD1, GAD2, GAL, GAL3ST1, GALC, GAN, GAP43, GATA2, GATA3, GCDH, GCLM, GDI1, GDNF, GDPD5, GFAP, GFI1, GFRA1, GFRA2, GFRA3, GIGYF2, GIT1, GJA1, GJA10, GJB1, GJB2, GJB6, GJC2, GJC3, GJD2, GK, GLDN, GLI3, GLRA1, GLRA2, GLRA3, GLRX3, GNAI1, GNAO1, GNAQ, GNAT1, GNB1, GNB1L, GNG13, GNG3, GNG7, GNGT1, GNPAT, GNPTAB, GNRH1, GPHN, GPM6B, GPR17, GPR37, GPR37L1, GPSM1, GPX1, GPX3, GRIA1, GRIA2, GRIA3, GRIA4, GRID1, GRID2, GRID2IP, GRIK1, GRIK2, GRIK3, GRIK4, GRIK5, GRIN1, GRIN2A, GRIN2B, GRIN2C, GRIN3A, GRIN3B, GRIP1, GRIP2, GRK1, GRK5, GRM1, GRM2, GRM4, GRM5, GRM6, GRM7, GRM8, GRN, GRXCR1, GSK3A, GSK3B, GSN, GSTM5, GSX1, GTF2IRD1, GUCA1A, GUCY2D, HAP1, HAPLN2, HAX1, HCN1, HCN2, HCN3, HCRT, HCRTR1, HCRTR2, HDAC2, HDAC4, HDAC6, HDAC8, HDC, HELT, HEPH, HERC1, HEXA, HEXB, HGS, HIF1A, HIPK2, HLA-B, HLA-DQB1, HLF, HLTF, HMOX2, HMX2, HMX3, HOMER1, HOMER2, HOXA3, HPCA, HPN, HPRT1, HRAS, HRH2, HRH3, HRK, HSD17B4, HSF2, HSPA4, HSPA5, HSPG2, HTR1A, HTR1F, HTR2C, HTR4, HTR7, HTRA2, HTT, HUWE1, HYOU1, ICAM5, ID1, ID2, IDUA, IFNB1, IFNG, IFNGR1, IFT38, IGF1, IGF1R, IGHMBP2, IL10, IL18, IL1B, IL1R1, IL1RAPL1, IL34, IL4, IL6, IL6ST, IMPA1, IMPA2, INPP4A, INSC, INSM1, IQSEC1, IREB2, ISL1, ITGA3, ITGA5, ITGA6, ITGA7, ITGA8, ITGAM, ITGAV, ITGB1, ITGB8, ITM2B, ITPKA, ITPR1, ITPRIP, ITSN1, JAG1, JAM3, JPH3, JUN, KALRN, KANSL1, KAT6B, KCNA1, KCNA2, KCNA4, KCNA5, KCNAB1, KCNAB2, KCNC1, KCNC2, KCND2, KCNE1, KCNH3, KCNIP3, KCNJ10, KCNJ11, KCNJ16, KCNJ6, KCNJ9, KCNK18, KCNK2, KCNK3, KCNK5, KCNK9, KCNMA1, KCNMB4, KCNN2, KCNN3, KCNQ1, KCNQ2, KCNQ3, KCNQ4, KCNQ5, KCTD10, KDM2B, KDM6B, KDM8, KIDINS220, KIF14, KIF17, KIF1A, KIF1B, KIF26A, KIF27, KIF2A, KIF5A, KIT, KL, KLC1, KLK8, KMT2A, KRAS, KSR1, KY, L1CAM, LAMA2, LAMB2, LAMC1, LARGE1, LBR, LDLR, LEP, LEPR, LGALS3, LGI1, LGI4, LGR4, LHFPL5, LHX5, LHX6, LIG4, LIMK1, LIN7A, LINGO1, LITAF, LLGL1, LMNA, LMNB1, LMNB2, LMTK1, LMX1B, LOXHD1, LPAR1, LPAR2, LPCAT1, LPIN1, LRAT, LRP1, LRP5, LRP8, LRRC7, LRRK2, LRRTM4, LRSAM1, LRTOMT, LTN1, LYN, LYNX1, LYPD1, MAD2L2, MADD, MAF, MAFB, MAFK, MAG, MAGED1, MAGEL2, MAGOH, MAL, MAML3, MAN2B1, MAOA, MAOB, MAP1B, MAP3K12, MAP6, MAPK10, MAPK11, MAPK3, MAPK7, MAPK8IP1, MAPK8IP2, MAPK8IP3, MAPK9, MAPT, MARCHF7, MAS1, MAT2A, MAVS, MBD1, MBOAT7, MBP, MC2R, MC4R, MCHR1, MCOLN3, MCPH1, MDGA1, MDK, MECOM, MECP2, MED1, MEOX2, MERTK, MET, MFN2, MFRP, MGAT2, MGAT5B, MIB2, MITF, MKLN1, MKS1, MMP12, MMP2, MMP3, MMP9, MOBP, MOG, MPI, MPP3, MPV17, MPZ, MRGPRD, MSI1, MSX1, MSX2, MT1E, MT1H, MT3, MTMR2, MTOR, MUSK, MUTYH, MYD88, MYF5, MYH10, MYO1C, MYO3A, MYO5A, MYO6, MYO7A, NAB1, NAGLU, NAIP, NALCN, NAPA, NAPB, NAPEPLD, NBEA, NBEAL2, NCAN, NCF1, NCK1, NCOR2, NCSTN, NDE1, NDEL1, NDFIP1, NDN, NDP, NDRG1, NDRG4, NDUFS4, NEDD4, NEFH, NEFL, NEFM, NEIL3, NELL2, NETO1, NETO2, NEU1, NEUROD1, NEUROD2, NEUROD6, NEUROG2, NF1, NF2, NFASC, NFE2L2, NFKB1, NGFR, NHLH1, NHLH2, NHLRC1, NID1, NKX6-2, NLGN1, NLGN2, NLGN3, NLRP1, NLRP3, NME5, NMNAT2, NOG, NOS1, NOS2, NOS3, NOTCH3, NOVA1, NOVA2, NOX4, NPAS2, NPAS3, NPAS4, NPC1, NPC2, NPHP4, NPPC, NPY, NPY2R, NR1H3, NR2C2, NR2E1, NR2F6, NR3C1, NR3C2, NR4A2, NR4A3, NRCAM, NRDC, NRGN, NRN1, NRP1, NRP2, NRTN, NRXN1, NRXN2, NTF3, NTF4, NTRK1, NTRK2, NTRK3, NTS, NTSR1, NTSR2, NUDT1, NUMBL, NUP155, OGG1, OLFM1, OLIG2, OLIG3, OPA3, OPHN1, OPRD1, OPRL1, OPRM1, ORAI1, ORC3, OTC, OTOA, OTOF, OTOS, OTP, OTX1, OTX2, OXCT1, OXT, P2RX2, P2RX3, P2RX4, P2RX6, PAFAH1B1, PAH, PAK3, PAK4, PANX1, PANX2, PARK7, PARL, PARP1, PARP10, PASK, PAX6, PAX8, PBX3, PCDH15, PCDH17, PCLO, PCMT1, PCNT, PCP4, PDC, PDCD10, PDE6A, PDE6B, PDE6C, PDE8A, PDGFB, PDGFRA, PDGFRB, PDLIM5, PDSS2, PDYN, PER1, PER2, PER3, PERP, PEX11B, PEX13, PEX5, PEX5L, PEX7, PFDN5, PHOX2B, PHYH, PICK1, PIK3C3, PINK1, PIP5K1C, PIRT, PITPNA, PITX2, PITX3, PKD2L1, PLA2G4A, PLA2G6, PLAT, PLAUR, PLCB1, PLCB4, PLCL1, PLEC, PLG, PLOD3, PLP1, PLPPR4, PLXNA2, PLXNB2, PLXNC1, PMP22, PNKD, PNPLA6, POLB, POLG, POMC, POMK, POMT2, POR, POU3F1, POU3F2, POU4F2, POU4F3, PPARD, PPARG, PPARGC1A, PPIF, PPM1G, PPP1R1A, PPP1R1B, PPP1R9A, PPP1R9B, PPP2R5D, PPP3R1, PPT1, PPT2, PREP, PRF1, PRICKLE1, PRICKLE2, PRKAA2, PRKAB1, PRKACB, PRKAR1B, PRKCD, PRKCG, PRKCQ, PRKN, PRL, PRLH, PRLR, PRNP, PROC, PROKR2, PROM1, PROP1, PROS1, PRPH2, PRSS12, PRSS56, PRX, PSAP, PSEN1, PSMC1, PSMC4, PSPN, PTAFR, PTCH1, PTEN, PTF1A, PTGER1, PTGER2, PTGS2, PTN, PTPN11, PTPN4, PTPN6, PTPN9, PTPRC, PTPRE, PTPRF, PTPRO, PTPRQ, PTPRS, PTPRZ1, PTS, PURA, PYY, QKI, RAB3A, RAB3C, RAB3GAP1, RAG1, RAG2, RAI1, RALBP1, RAMP2, RANBP2, RAP1A, RAPGEF3, RARB, RASD1, RASGRF1, RASGRF2, RAVER1, RB1, RBFOX2, RBL1, RBL2, RD3, RDX, REL, RELA, RELN, REN, REST, RET, RGS11, RGS14, RGS2, RGS9, RHO, RHOA, RIC8A, RIMS1, RIMS2, RIN1, RLN3, RND3, RNF103, RNF128, RNLS, ROBO1, ROBO3, ROM1, RORA, RP1, RP1L1, RPE65, RPGR, RPGRIP1, RPS6KA3, RPS6KA5, RPS7, RTN4, RTN4R, RTN4RL1, RTN4RL2, RUNX1, RUNX3, RYR2, RYR3, S1PR1, S1PR2, S1PR4, S1PR5, SARM1, SBF2, SCARB2, SCN10A, SCN11A, SCN1A, SCN1B, SCN2A, SCN2B, SCN5A, SCN8A, SCN9A, SCT, SCYL1, SDHD, SEMA3A, SEMA3F, SEMA4C, SEMA4G, SEPTIN5, SERPINA10, SERPINC1, SERPINE2, SEZ6, SEZ6L2, SGCE, SH2D3C, SH3BP2, SH3GL2, SH3KBP1, SH3TC2, SHANK1, SHANK2, SHC1, SHH, SIL1, SIM1, SIRT1, SIRT2, SIX1, SKOR2, SLC10A4, SLC12A5, SLC12A6, SLC12A7, SLC13A1, SLC17A5, SLC17A6, SLC17A7, SLC17A8, SLC18A1, SLC18A2, SLC18A3, SLC19A2, SLC1A2, SLC1A3, SLC1A6, SLC22A3, SLC23A2, SLC24A2, SLC24A4, SLC25A12, SLC26A4, SLC26A5, SLC29A1, SLC2A1, SLC2A3, SLC2A4, SLC32A1, SLC37A4, SLC4A10, SLC4A3, SLC4A7, SLC5A3, SLC5A7, SLC6A1, SLC6A11, SLC6A2, SLC6A3, SLC6A4, SLC6A5, SLC6A6, SLC6A9, SLC7A10, SLC7A8, SLC8A2, SLC8A3, SLC9A1, SLC9A6, SLITRK1, SLITRK5, SLITRK6, SMARCA1, SMARCC2, SMN1, SMN2, SMPD1, SNAP25, SNCA, SNCB, SNCG, SNPH, SNTA1, SOCS7, SOD1, SOD2, SOX1, SOX10, SOX11, SOX2, SP2, SP8, SPAST, SPG7, SPHK2, SPP1, SPR, SPRED1, SPTBN2, SPTBN4, SQSTM1, SRGAP3, SRR, SRRM4, SST, SSTR1, SSTR2, ST8SIA1, ST8SIA4, STAM, STAMBP, STAT1, STAT3, STIM1, STIM2, STIP1, STK39, STMN1, STOML3, STON2, STRC, STX1A, STX1B, STXBP1, STXBP5, SUCO, SUMF1, SUN1, SURF1, SV2A, SV2B, SYDE1, SYK, SYN1, SYN2, SYN3, SYNE4, SYNGAP1, SYNGR1, SYNJ1, SYNJ2, SYNPO, SYP, SYT1, SYT2, SYT5, SYTL4, SZT2, TAAR1, TACR1, TAL1, TAL2, TAMALIN, TARDBP, TAS1R1, TAS1R2, TAS1R3, TBCE, TBX1, TBX21, TCF12, TCF4, TDO2, TDP1, TECTA, TECTB, TEF, TEK, TENM4, TERT, TET1, TFAM, TFAP2A, TFPI, TG, TGFB1, TGFB2, TGFB3, TH, THBD, THRB, THY1, TICAM1, TIMP2, TLR2, TLR3, TLR4, TLX3, TM7SF2, TMBIM6, TMC1, TMC2, TMEM259, TMIE, TMOD2, TMPRSS3, TNC, TNFRSF19, TNFRSF1A, TNFRSF1B, TNFRSF21, TNIK, TNR, TOP2B, TOR1A, TP53, TP53BP2, TP73, TPH2, TPP1, TRIB2, TRIM2, TRIM3, TRIO, TRIOBP, TRPA1, TRPC1, TRPC3, TRPC4, TRPC5, TRPM3, TRPM8, TRPV1, TRPV4, TSC1, TSC2, TTPA, TUB, TUBA1A, TUBB2B, TULP1, TULP3, TYR, TYRO3, TYROBP, TYRP1, UBA6, UBE2K, UBE3A, UBE4B, UCHL1, UCHL3, UCP2, UGCG, UGT8, ULK4, UNC13A, UNC13B, UNC13C, UNC5A, UNC5C, UNC5D, UNG, UPP1, USE1, USF1, USF2, USH1C, USH1G, USH2A, USP14, USP18, UTRN, VAC14, VAMP2, VAV2, VAV3, VCP, VDAC1, VDAC3, VDR, VEGFA, VGF, VIM, VLDLR, VPS35, VPS54, VSX2, VTI1B, VWF, WASF1, WASF2, WHRN, WNK1, WNT7A, WNT7B, WWC1, WWOX, XPA, XPC, XRCC2, XRCC4, XRCC5, XRCC6, YBX1, YWHAE, ZBTB18, ZDHHC13, ZDHHC17, ZDHHC8, ZIC2, ZNF24, ZNF385A, ZNF423

Column: supp_gku409_nar-00593-web-b-2014-File011.xlsx-training_profiles-MP_abnormal_nervous_system_development
Caption: Supplementary Data
Genes (973): ABI1, ABL1, ABL2, ABR, ACP2, ACTL6B, ACVR1B, ADAM10, ADAMTS20, ADD1, ADGRA2, ADGRG1, ADGRG6, ADNP, AFDN, AGO2, AGRN, AHI1, AK7, AK8, ALDH1A2, ALDH2, ALKBH1, ALX1, ALX3, ALX4, AMBRA1, AMN, AMT, ANKRD17, APAF1, APBB2, APC, APH1A, APOB, APOE, ARFGEF2, ARHGAP32, ARHGAP35, ARHGEF5, ARID1A, ARID3B, ARK2C, ARL13B, ARL6, ARNT, ARX, ASAH1, ASCL1, ASS1, ASTN1, ATMIN, ATOH1, ATP2B2, ATP2C1, ATR, ATXN1L, AXIN1, AXIN2, AXL, B4GALT2, B9D1, BAG6, BASP1, BAX, BBS1, BBS4, BBS7, BCL10, BCL2L1, BCL2L2, BCOR, BDNF, BHLHE22, BMP2, BMP7, BMPER, BMPR1A, BMPR1B, BOC, BRAF, BRCA1, BRCA2, BRD1, BRD2, BRSK1, BTAF1, C2CD3, CACNA1A, CACNA2D2, CACNG2, CADPS2, CALR, CARD10, CASP2, CASP3, CASP8, CASP9, CAV1, CC2D1A, CC2D2A, CCDC160, CCDC40, CCDC57, CCDC88A, CCKAR, CCL22, CCND1, CCND2, CCNF, CDC42, CDH2, CDK5, CDK5R1, CDK5RAP2, CDKN1A, CDKN1B, CDKN2A, CDKN2C, CDON, CECR2, CELSR1, CELSR3, CEND1, CENPA, CEP290, CEP41, CERS1, CFL1, CHD7, CHMP5, CHN1, CHN2, CHRD, CHRM1, CHST14, CHUK, CITED2, CNBP, CNR1, CNTF, CNTN1, COBL, COL10A1, COL18A1, COL2A1, COMMD1, COMMD3-BMI1, COQ7, CORO1C, CRB2, CREBBP, CRIPTO, CRK, CRPPA, CRTAC1, CSK, CSNK2A1, CTBP1, CTBP2, CTHRC1, CTNNB1, CTNNBIP1, CUX2, CXCR2, CXCR4, CYFIP1, CYFIP2, CYP26A1, CYP26C1, DAB1, DACT1, DAG1, DAGLA, DAXX, DCC, DCHS1, DCLK1, DCTN1, DCX, DDB1, DDX11, DEAF1, DHCR7, DISP1, DKK1, DLC1, DLG3, DLG5, DLL1, DLL3, DLX1, DLX2, DLX5, DLX6, DMRTA2, DNAAF2, DNAH5, DNAI1, DNER, DNM1L, DNMT1, DNMT3B, DNMT3L, DPCD, DPH1, DPH3, DRD2, DSCAM, DTNB, DVL1, DVL2, DVL3, DYNC2H1, DYNC2LI1, DYRK1A, E2F5, EBF1, EBF2, EDA, EDN3, EFNA2, EFNA3, EFNA5, EFNB2, EFNB3, EGFR, EGLN3, EGR2, EHMT1, EHMT2, ELAVL4, ELOA, ELP1, EMX1, EMX2, EN1, EN2, ENPP2, EOMES, EP300, EP400, EPB41L5, EPCAM, EPHA2, EPHA4, EPHA7, EPHA8, EPHB1, EPHB2, EPHB3, EPN2, ERBB2, ERBB3, ERBB4, ERF, ERP44, EVX2, EXT1, F2R, F2RL1, F3, FANCD2, FAS, FAT1, FAT4, FBLN1, FBXL5, FBXO45, FBXW7, FDFT1, FEN1, FERD3L, FEV, FEZF1, FEZF2, FGF2, FGF3, FGF8, FGFR1, FGFR2, FGFRL1, FIGN, FKBP1A, FKBP8, FKRP, FLRT3, FMR1, FN1, FOLR1, FOXA2, FOXB1, FOXC1, FOXC2, FOXG1, FOXH1, FOXJ1, FOXP2, FOXP4, FOXQ1, FREM2, FRS2, FST, FSTL1, FURIN, FUZ, FZD2, FZD3, FZD7, FZD9, G6PD, GADD45A, GALC, GAP43, GAS1, GATA3, GATA4, GATAD2A, GBX2, GCM1, GCM2, GDF11, GDF7, GDPD5, GFAP, GFRA1, GJA1, GJC1, GLDC, GLI1, GLI2, GLI3, GLMN, GLRX3, GNAZ, GNB1, GNPAT, GPHN, GPM6A, GPR161, GPR37L1, GREM1, GRHL2, GRHL3, GRIA2, GRID2, GRIP1, GSX2, GTF2I, GTF2IRD1, H1-4, HAND1, HCN1, HDAC4, HDAC8, HECTD1, HES1, HES3, HESX1, HEY2, HGS, HHAT, HHEX, HHIP, HIC1, HIF1A, HIPK1, HIPK2, HIRA, HLA-DOA, HMX1, HOXA1, HOXA2, HOXB1, HOXB13, HOXB2, HOXD11, HOXD12, HOXD13, HOXD9, HPRT1, HSD17B2, HSD17B7, HSPA5, HSPG2, HTT, HUS1, HUWE1, ICMT, ID1, ID2, ID3, ID4, IFT122, IFT140, IFT172, IFT25, IFT38, IFT54, IFT57, IFT88, IGF1R, IL6ST, INKA1, INPP4A, INPP5E, INSC, INSM1, INTU, IPMK, ISL1, ISL2, ITGA5, ITGA6, ITGAV, ITGB1, ITGB8, ITM2A, ITPK1, JAG1, JAM3, JARID2, JMJD6, JUN, KALRN, KAT2A, KAT6B, KCNA1, KCNJ6, KDM2B, KDM6A, KDM8, KIAA0586, KIDINS220, KIF19, KIF26A, KIF27, KIF2A, KIF3A, KIF3B, KIF7, KIFAP3, KIT, KITLG, KLF7, KLK8, KMT2A, KMT2B, KRAS, KRT19, L1CAM, LAMA2, LAMA5, LAMC1, LARP7, LASP1, LATS2, LBR, LBX1, LDB1, LEF1, LEP, LEPR, LGI1, LHX1, LHX2, LHX5, LHX6, LHX8, LIAS, LIF, LIG4, LIN28B, LLGL1, LMNB1, LMNB2, LMO2, LMO4, LMX1A, LMX1B, LPAR1, LRP2, LRP6, LRP8, LRRK2, LRRTM4, LTBP1, LUZP1, MAFB, MAGOH, MAP1B, MAP3K12, MAP3K4, MAP3K7, MAPK1, MAPK11, MAPK7, MAPK8, MAPK8IP3, MAPK9, MAPT, MARCKS, MARCKSL1, MBD1, MBD4, MBOAT7, MCOLN3, MCPH1, MDFI, MDK, MDM2, MDM4, MECOM, MECP2, MED1, MED12, MED23, MED24, MED31, MEN1, MEOX2, MESP1, MESP2, MET, MGAT1, MIB1, MIB2, MID1, MKKS, MKS1, MLST8, MMP24, MNS1, MNX1, MRTFB, MSGN1, MSI1, MSX1, MSX2, MTF2, MTHFD1, MTHFD1L, MTOR, MTTP, MUSK, MYC, MYCBP2, MYCN, MYD88, MYH10, NAPA, NAT1, NBN, NCAM1, NCK1, NCK2, NCKAP1, NCOA6, NCOR1, NCSTN, NDE1, NDEL1, NDST1, NDST3, NEFH, NEFM, NEIL3, NEK1, NES, NEUROD1, NEUROD4, NEUROD6, NEUROG2, NF1, NF2, NFIA, NFIB, NFIX, NGEF, NGFR, NHERF1, NINJ1, NKX2-8, NKX6-2, NLGN1, NLGN3, NME5, NODAL, NOG, NOS1, NOTCH1, NOTCH3, NOTCH4, NOTO, NPAS3, NPHP3, NPM1, NPY1R, NPY2R, NR1D1, NR2E1, NR2F1, NR4A2, NR4A3, NR5A1, NR6A1, NRCAM, NRN1, NRP1, NRP2, NRXN1, NTF3, NTF4, NTN1, NTN4, NTRK2, NUAK1, NUAK2, NUMB, NUMBL, NUP133, NUP50, OLIG1, OLIG2, OLIG3, OPA1, OPHN1, OR10A4, OR51E2, OR8A1, ORC3, OTX1, OTX2, OVOL2, P2RY2, PAFAH1B1, PAK2, PAK4, PALB2, PARD3, PATZ1, PAX1, PAX2, PAX3, PAX5, PAX6, PCSK6, PDCD10, PDGFA, PDGFC, PDGFRA, PDPK1, PDSS2, PEX11B, PEX2, PEX5, PFDN1, PFDN5, PFKL, PGAP1, PHACTR4, PHGDH, PHOX2A, PHOX2B, PIGA, PIKFYVE, PIP5K1C, PITX2, PKD1, PLAGL1, PLCB4, PLK4, PLOD3, PLP1, PLPP3, PLXNA3, PLXNA4, PLXNB2, PMM2, PNPLA6, POFUT1, POGLUT1, POLB, POMGNT1, POMK, POMT2, POR, POU1F1, POU3F2, PRDM8, PRKAB1, PRKACA, PRKCQ, PRMT3, PRNP, PROK2, PROKR2, PRRX1, PRSS8, PRX, PSEN1, PSEN2, PTBP2, PTCH1, PTEN, PTF1A, PTK2, PTK7, PTPN11, PTPN12, PTPN6, PTPN9, PTPRF, PTPRS, PTTG1, PURA, PYGO2, QKI, RAB23, RAC1, RAD17, RAD51D, RAD54L2, RAD9B, RAF1, RALA, RAPGEF1, RAPGEF2, RAX, RB1, RBL1, RBL2, RBM12, RBPJ, RC3H1, RDH10, RELN, RERE, REST, RET, REV3L, RFX4, RGMA, RGS4, RHOA, RIC8A, RND3, RNF111, RNF2, ROBO1, ROBO2, ROBO3, ROBO4, ROR1, RORA, RPGRIP1L, RPL27A, RPL38, RPS7, RRN3, RTEL1, RTN4, RTN4R, RTP1, RTTN, RXRA, RYBP, SALL1, SALL2, SALL4, SCN8A, SCRIB, SCUBE1, SEC24B, SEMA3A, SEMA3F, SEMA4C, SEMA7A, SERPINE2, SERPINH1, SESTD1, SETD2, SFRP2, SFRP5, SH2D3C, SHANK1, SHB, SHH, SHROOM3, SIRT1, SIX1, SIX3, SKI, SKOR2, SLC17A5, SLC25A19, SLC31A1, SLC39A4, SLC40A1, SLIT1, SLIT2, SLIT3, SLX4, SMAD1, SMAD2, SMAD3, SMAD5, SMAD9, SMARCA1, SMARCA4, SMARCC1, SMARCC2, SMG1, SMO, SMPD1, SMURF1, SMURF2, SNX1, SNX13, SNX2, SOCS7, SOWAHB, SOX1, SOX10, SOX11, SOX2, SOX4, SP2, SP8, SPEF2, SPHK2, SPINT2, SPRY4, SPTAN1, SPTBN1, SRD5A3, SRGAP3, SS18, SSBP3, ST14, ST8SIA4, STAU1, STEEP1, STIL, STIP1, STK11, STK3, STK36, STRAP, SUFU, SUPT20H, SUZ12, SYN1, SYN2, SYN3, SYNPO, TAL2, TAMALIN, TBATA, TBC1D32, TBR1, TBX1, TBX6, TBXT, TCF12, TCF4, TCF7, TCF7L1, TCOF1, TCTN1, TCTN2, TDG, TDO2, TEAD1, TEAD2, TEK, TENM4, TERT, TFAP2A, TFAP2E, TFB1M, TFDP1, TFRC, TGFB1, TGFB2, TGFB3, TGFBR1, TGIF1, THRA, TIAM1, TLR2, TLR3, TLR4, TMED2, TMEM107, TMEM176B, TMEM231, TMEM67, TNIK, TOM1L2, TOP2B, TP53, TP53BP2, TP73, TPBG, TRAF4, TRIM28, TRIM33, TRIM45, TRIM71, TRIO, TRPM6, TSC1, TSC2, TTBK2, TTC21B, TTC8, TTL, TUBB2B, TUBB3, TULP3, TWIST1, TWSG1, TXN2, TXNRD1, TYR, UBR1, UBR5, UCHL5, UHRF1, ULK4, UNC5B, UNC5C, UNC5D, USP18, USP9X, VAC14, VAMP7, VANGL2, VAV2, VAX1, VAX2, VCL, VEGFA, VLDLR, VTI1B, WASF1, WASL, WDR19, WLS, WNT1, WNT3A, XBP1, XPA, XRCC1, XRCC2, YBX1, YBX3, YY1, ZBTB18, ZBTB20, ZDHHC15, ZEB1, ZEB2, ZFP36L1, ZIC1, ZIC2, ZIC3, ZIC4, ZIC5, ZNF148, ZNF423, ZNRF3

Column: supp_gku409_nar-00593-web-b-2014-File011.xlsx-training_profiles-GO_0007611_learning_or_memory_MP_0002063_abnormal_learning_memory_conditioning
Caption: Supplementary Data
Genes (593): AAAS, ABCD4, ABI2, ABL2, ADAM11, ADAM2, ADCY1, ADCY8, ADCYAP1, ADCYAP1R1, ADD2, ADNP, ADORA2A, ADRA1B, ADRA1D, ADRB1, AFF2, AGA, AGTR2, AKAP5, ALS2, AMPH, ANKRD11, APBA2, APBB1, APOA4, APOD, APOE, APP, ARC, ARHGEF6, ARHGEF9, ARL6IP5, ARPC3, ARSA, ARSG, ARX, ASIC1, ASPNAT, ATAD1, ATG4B, ATM, ATP13A2, ATP1A1, ATP1A2, ATP1A3, ATRX, ATXN1, ATXN3, AVPR1A, B3GAT1, B4GALT2, BACE1, BAIAP2, BCHE, BCL2L2, BDNF, BRAF, BTBD9, BTG2, CACNA1B, CACNA1C, CACNA1E, CACNB3, CADPS2, CALB1, CAMK2A, CAMK4, CAMKK1, CAMKK2, CANX, CARF, CASP1, CASP3, CAV1, CCL13, CCL3L1, CCL3L3, CCNE1, CCR2, CCR5, CD47, CDC14B, CDH23, CDK5, CDK5R1, CDKL5, CEBPD, CERS1, CERS6, CHAT, CHL1, CHRD, CHRM3, CHRNA4, CHRNA7, CHRNB2, CHST10, CKB, CLCN3, CLIP2, CLN3, CLN8, CLOCK, CNR1, CNTN2, CNTNAP2, COMT, CPEB3, CPLX2, CPT1C, CRBN, CREB1, CREBBP, CREM, CRH, CRHBP, CRHR1, CRMP1, CSK, CTNNA2, CTNND2, CTNS, CUL4B, CXADR, CYB561, CYBB, CYP19A1, CYP7A1, CYP7B1, DBH, DBN1, DCDC2, DCX, DDC, DFFA, DGCR8, DGKB, DISC1, DLG3, DLG4, DNMT3A, DOC2A, DOCK3, DRD1, DRD2, DRD3, DRD4, DRD5, DYNC1LI1, EFNA3, EGFR, EGR1, EGR2, EHMT1, EHMT2, EIF2AK4, EIF4EBP2, EIF4H, EMX1, EN2, ENO2, EPHA6, EPHB2, EPM2A, ERC2, ERCC2, ESR1, ESR2, EYA3, FA2H, FABP7, FAM20C, FAS, FEN1, FEZ1, FGF13, FGF14, FMR1, FOS, FOSL1, FOXB1, FOXN1, FOXO6, FOXP2, FXR2, FXYD6, FYN, FZD3, FZD9, FZR1, GABBR1, GABBR2, GABRA1, GABRA2, GABRA5, GABRD, GABRG2, GAL, GALR2, GALR3, GDI1, GFAP, GHR, GHRL, GHSR, GIP, GIT1, GJC2, GJD2, GLP1R, GM2A, GMFB, GNAI1, GPI, GPR37L1, GPR6, GPR85, GRIA1, GRIA2, GRIA4, GRID2, GRIK2, GRIN1, GRIN2A, GRIN2B, GRM1, GRM4, GRM5, GRM7, GRM8, GRN, GRPR, GSK3A, GSK3B, GSTA3, GTF2I, GTF2IRD1, HCN1, HDAC2, HDAC3, HDC, HGS, HIF1A, HIPK2, HMGCR, HOMER1, HOMER2, HPRT1, HRAS, HRH1, HRH2, HRH3, HSD11B1, HSPA4, HTR1A, HTR1B, HTR2A, HTR2C, HTR4, HTR5A, HTR6, HTR7, HTT, ICAM5, IDNK, IDS, IDUA, IFNG, IFT122, IGBP1, IGF1, IGF2, IGF2BP1, IL1B, IL1R1, IL1RN, IL6, ITGA3, ITGA5, ITGA8, ITM2B, ITPR3, ITSN1, JPH3, JPH4, JUN, KALRN, KCNAB1, KCNAB2, KCNB2, KCNC1, KCNH3, KCNIP3, KCNJ11, KCNMA1, KCNN2, KDM8, KIF17, KIT, KL, KLF9, KLK8, KRAS, KSR1, L1CAM, LAMB1, LDLR, LEPR, LHX8, LIMK1, LMX1B, LNPEP, LPAR5, LRP1, LRP8, LRPAP1, LRRC7, LRRN1, LRRN4, LRRTM1, LSAMP, LYNX1, LYPD1, MAGED1, MAN2B1, MAOA, MAP1B, MAP2K7, MAPK1, MAPK3, MAPK8IP2, MAPT, MARCHF9, MBD1, MBP, MCAT, MCHR1, MDK, MECP2, MEF2C, MET, MID1, MMP9, MT1E, MTERF2, MUSK, MYBPC3, MYG1, MYO5A, NACC1, NAV2, NBEA, NCAM1, NCF1, NCOA1, NCOR1, NCSTN, NDN, NDRG4, NETO1, NEURL1, NEUROD2, NEUROD6, NF1, NFASC, NGF, NGFR, NHLRC1, NIPAL3, NLGN3, NOS1, NOS3, NOTCH3, NPAS2, NPAS3, NPC1, NPS, NPTX2, NPY, NPY1R, NPY2R, NQO2, NR2E1, NR4A2, NRAS, NRCAM, NRDC, NREP, NRGN, NRN1, NRXN1, NTAN1, NTF4, NTRK1, NTRK2, NXPH3, OMD, OPA1, OPHN1, OPRK1, OPRL1, OPRM1, OTC, OXT, OXTR, P2RX5, PAFAH1B1, PAH, PAK3, PAK5, PAK6, PARK7, PBX3, PCP4, PDE10A, PDE1B, PDE5A, PDYN, PENK, PER2, PEX5L, PITX3, PJA2, PLA2G4A, PLA2G6, PLAT, PLAUR, PLCB1, PLD2, PLK2, POMC, POMK, PPP1R14C, PPP1R1B, PPP1R9B, PPP3CB, PPP3R1, PPT1, PRKACB, PRKAR1B, PRKAR2B, PRKCA, PRKCB, PRKCG, PRKCZ, PRKN, PRLHR, PRNP, PSAP, PSEN1, PSEN2, PSMC1, PTEN, PTGER2, PTGS1, PTGS2, PTK7, PTN, PTPN4, PTPRA, PTPRF, PTPRG, PTPRZ1, RAC3, RAI1, RALBP1, RAP1A, RARB, RASGRF1, RCAN1, RELN, RGS14, RGS4, RGS7, RGS9, RIC1, RIC8A, RIN1, RNF103, RORA, RORB, RPS6KA3, RPS6KA5, RPS6KB1, RPS7, RTN4R, RYR3, S100A1, S100B, SCLY, SCT, SELENOP, SEPTIN5, SERPINF1, SERPINI1, SEZ6, SGCE, SGK1, SH3KBP1, SHANK1, SHANK2, SHANK3, SHC3, SLC11A2, SLC12A5, SLC12A6, SLC17A5, SLC17A6, SLC17A7, SLC18A1, SLC18A2, SLC18A3, SLC24A2, SLC4A10, SLC6A1, SLC6A3, SLC6A4, SLC6A8, SLC6A9, SLC8A2, SLC9A1, SNAP25, SP4, SPEN, SPPL3, SPRED1, SRF, SRGAP3, SRR, SST, SSTR2, ST8SIA2, STIM2, STRA6, STX1A, SYN1, SYN2, SYN3, SYNGAP1, SYNJ1, SYNPO, SYT4, SYTL1, TAC1, TACR1, TACR2, TACR3, TAMALIN, TANC1, TBX1, TET1, TFAM, TH, THRA, THRB, TIMP2, TIMP3, TLR3, TMOD2, TNC, TNF, TNFAIP1, TNIK, TNR, TRIB2, TRMT1L, TRPM7, TRPV1, TSC1, TSC2, TUBA1A, UBA6, UBE3A, UBR1, UCN, UNC13C, VDAC1, VDAC3, VDR, VGF, VIM, VIP, VLDLR, VPS35, WASF1, WFS1, WWC1, XBP1, ZDHHC13, ZDHHC8, ZIC2, ZNF385A
